Paper: PMC10663162
Source: Rummagene, which extracts columns of genes from supplementary tables. Genes are given as human symbols even where the study used another organism, and not in the table's order.

Column: 43018_2023_652_MOESM4_ESM.xlsx-Fig_1d-Unnamed_1
Caption: Statistical source data for all figures in separate tabs of a single Excel sheet
Genes (22): KRT1, KRT10, KRT14, KRT15, KRT16, KRT17, KRT18, KRT19, KRT20, KRT23, KRT24, KRT25, KRT26, KRT27, KRT3, KRT31, KRT32, KRT34, KRT4, KRT5, KRT7, KRT9

Column: 43018_2023_652_MOESM4_ESM.xlsx-Fig_1d-Unnamed_3
Caption: Statistical source data for all figures in separate tabs of a single Excel sheet
Genes (23): KRT1, KRT10, KRT14, KRT15, KRT16, KRT17, KRT18, KRT19, KRT20, KRT23, KRT24, KRT25, KRT26, KRT27, KRT3, KRT31, KRT32, KRT34, KRT36, KRT4, KRT5, KRT7, KRT9

Column: 43018_2023_652_MOESM4_ESM.xlsx-Ex_Data_Fig_8c-Unnamed_0; 43018_2023_652_MOESM4_ESM.xlsx-Ex_Data_Fig_8c-Unnamed_8
Caption: Statistical source data for all figures in separate tabs of a single Excel sheet
Genes (7): CXCL8, IL10, IL13, IL17A, IL4, IL5, IL6
